Source: Rummagene, which extracts columns of genes from supplementary tables. Genes are given as human symbols even where the study used another organism, and not in the table's order.

Genes (7): CD14, CD19, CD27, CD4, CD40LG, CD69, FAS
Column: 41467_2024_53255_MOESM1_ESM.pdf-10-Unnamed_0

Genes (38): AHR, BCL6, CCL5, CCR3, CCR4, CCR5, CCR6, CCR7, CD52, CSF2, CTLA4, CXCR5, EGR2, FOXP3, ICOS, IFNG, IKZF2, IL10, IL13, IL17A, IL17F, IL18RAP, IL2, IL21, IL22, IL4, IL7R, MAF, NFATC2, REL, RGS16, RORA, RORC, SRP14, TGFB1, TNF, TNFRSF18, TNFRSF4
Column: 41467_2024_53255_MOESM6_ESM.xlsx-Suppl_Data_2-Unnamed_1

Paper: PMC11522472
